Gene lists read by software from the paper's tables and supplementary files (Rummagene). Names were converted to human gene symbols, whatever the organism studied; row order is not kept.

Genes (261): ABCG4 ABHD1 ABHD16A ADCK2 AFG1L AK7 AKAP4 AKR1C3 ALLC AOC2 AR ARHGAP28 ARL2 ASZ1 ATP2B4 ATP6V0E2 ATP8B3 AXDND1 BAX BAZ1A BBS1 BRCA2 BUB1 C14orf39 C16orf46 C16orf96 C1orf146 C2orf78 CBFA2T2 CBX2 CCDC15 CCDC33 CCDC38 CCDC40 CCDC7 CCDC89 CCNYL1 CCT6B CDC45 CDKL2 CELSR3 CEP19 CEP250 CEP290 CEP72 CEP85 CHCT1 CHD5 CHD7 CLCN2 CLTC CMTM1 COL11A2 CRIP3 CRTC1 CSMD1 CTCFL CYP26B1 DCAF12L1 DCAF17 DCAF4 DDX25 DDX3Y DHX37 DICER1 DMC1 DMRT1 DNAJC5G DNMT3B DPEP3 DYRK3 EPHB1 ESPN ESX1 EZH2 FAM24A FANCA FANCM FBXO15 FMO2 FNDC7 FOXM1 FOXR2 FSCN3 FSIP2 GARIN5B GATA4 GCNA GNAT1 GOLGA6A GSG1 GTSE1 H1-6 HAUS7 HCN4 HDGFL1 HENMT1 HFM1 HIF3A HSPA4L IHO1 INHBB JHY KASH5 KCTD19 KISS1R KPNA5 LDAF1 LRRD1 LUZP4 M1AP MAGEA3 MAGEB18 MAGEC3 MAGEE2 MAMLD1 MAP3K1 MCM8 MCM9 MCMDC2 MDC1 MDH1B ME1 MEI1 MEIOB MKKS MLH3 MROH9 MS4A14 MSH5 MYH7B MYRF NEIL2 NEK10 NFKBIB NME7 NOTCH1 NR0B1 OLAH OPLAH OTX2 OVOL3 PACC1 PACRG PAPOLB PARP11 PCBP3 PCDHB3 PDHA2 PKD1 PLA2G6 PLCD4 PLD6 PLIN2 PLK4 PMP22 PNLDC1 POC1A POC5 POLN POTEJ POU4F2 PPM1J PROCA1 PROK2 PROKR2 PSMC3IP RAB11FIP5 REC8 RNF17 RNF212 RNF213 ROM1 RSPH1 RTBDN SBF1 SEMA3A SESN3 SH3TC2 SHOC1 SIRT1 SIRT6 SLC25A31 SLC30A3 SLC4A2 SLX4 SMCHD1 SMIM1 SMPD2 SPACA3 SPAG4 SPANXN1 SPATA20 SPATA31D1 SPATA31G1 SPIDR SPOCD1 SPTBN2 SSTR3 SSX3 ST6GALNAC6 STAG3 STPG1 STPG4 SYCE1 SYCP1 SYCP2 SYCP3 SYPL1 TDRD12 TDRD9 TDRKH TEKT3 TERB1 TEX11 TEX14 TFDP3 TGIF2LX TGIF2LY TLR1 TMEM225 TMEM247 TMEM63C TOP2A TOP6BL TPBGL TPGS2 TSSK4 TTC39A TTLL2 TTLL9 TUBA3C UNC13C USP26 USP42 USP9Y VCF1 VHL VWA3A WNK3 WT1 XKR3 XRRA1 YBX3 YY2 ZFHX2 ZFHX4 ZFR2 ZFX ZFY ZIC5 ZMYM5 ZMYND15 ZNF138 ZNF268 ZNF512B ZNF543 ZNF610 ZNF646 ZNF782 ZSWIM2
Column: pone.0338892.s004.xlsx-Gene_and_variants_reported-Unnamed_3

Paper: PMC12707621
